Gene lists read by software from the paper's tables and supplementary files (Rummagene). Names were converted to human gene symbols, whatever the organism studied; row order is not kept.

Genes (7): BARD1, CBL, GSKIP, HSD17B12, SH3BGR, WDR81, ZMYM1
Column: 439_2024_Article_2700.nxml-Table_1-Gene

Genes (5): CBL, GSKIP, SH3BGR, WDR81, ZMYM1
Column: 439_2024_2700_MOESM1_ESM.docx-0-Gene

Paper: PMC11522082
